Paper: PMC13782628
Source: Rummagene, which extracts columns of genes from supplementary tables. Genes are given as human symbols even where the study used another organism, and not in the table's order.

Column: v1.xml-TABLE_1-Gene
Genes (7): ALKBH5, FTO, METTL14, METTL3, WTAP, YTHDF2, YTHDF3
